Paper: PMC12163639
Gene lists read by software from the paper's tables and supplementary files (Rummagene). Names were converted to human gene symbols, whatever the organism studied; row order is not kept.

Column: ao5c02082.nxml-2-formulation; ao5c02082.nxml-3-formulation; ao5c02082.nxml-4-formulation
Genes (10): F12, F10, F11, F8, F3, F9, F5, ATP5PF, F2, F7
